Paper: PMC10224439
Source: Rummagene, which extracts columns of genes from supplementary tables. Genes are given as human symbols even where the study used another organism, and not in the table's order.

Column: life-13-01076.nxml--Gene
Caption: control were synthesized by Takapuzist Gene Molecular Biotechnology Co. (Tehran, Iran), listed in the **Table 1**  The list of primers sequences used in real-time PCRIL23AIL17AIL22TNFαS100A7S100A12Ki6718srRNA
Genes (5): IL17A IL22 IL23A S100A12 S100A7
